Paper: PMC3403297
Source: Rummagene, which extracts columns of genes from supplementary tables. Genes are given as human symbols even where the study used another organism, and not in the table's order.

Column: emmm0004-0396.nxml--Gene_symbol
Caption: DNA microarray (Fig 3A). Representative genes critically affected by NRDc knockdown are shown in **Table 1**  A partial gene list of gene expression analysisCCNA1CXCL5NRD1FGF7IL1AS100A8IL6SPON2CCL5IRF9TGFBR1IFI6OCLN
Genes (13): IFI6 CCL5 FGF7 S100A8 IL6 IL1A OCLN IRF9 CXCL5 SPON2 NRDC TGFBR1 CCNA1
